Paper: PMC11201770
Gene lists read by software from the paper's tables and supplementary files (Rummagene). Names were converted to human gene symbols, whatever the organism studied; row order is not kept.

Column: biomedicines-12-01281.nxml-Table_2-Cytokines_pg_mL
Genes (10): IL10, IL13, IL17A, IL17F, IL2, IL22, IL4, IL5, IL6, IL9
